Paper: PMC11253865
Source: Rummagene, which extracts columns of genes from supplementary tables. Genes are given as human symbols even where the study used another organism, and not in the table's order.

Column: MD-015-D4MD00325J-s004.csv--Gene_Symbol
Genes (194): ACE ADAM17 ADAMTS4 ADAMTS5 ADK AGTR1 AKR1B1 AKR1C3 AKT2 ALDH1A1 ALOX15 ALOX5AP ALPL AR AXL BACE2 BCHE BCL2 BCL2L1 BIRC2 BRD2 BRD3 CA1 CAPN1 CASP1 CASP3 CASP7 CASP8 CCKBR CCNT1 CCR2 CCR5 CDC25B CDK5 CDK6 CDK9 CHEK2 CHUK CMA1 CPT1B CPT2 CREBBP CSNK1D CSNK1E CSNK2A1 CTSA CTSB CTSC CYP19A1 CYP2C8 DHFR DHODH DRD2 DUSP3 DYRK1A DYRK1B EDNRA EDNRB EGLN1 EHMT2 ENPP2 EPHB4 ERN1 EZH2 F11 FAAH FAP FLT1 FLT4 GALK1 GBA1 GLS GNRHR GSK3A HCK HDAC10 HDAC4 HDAC5 HDAC7 HSD11B2 HSP90AB1 HTR2A IKBKE IL23R IMPDH2 INSR ITK KDM1A KIF11 KRAS LDHA LIPC LIPG LTA4H MAP2K1 MAP3K5 MELK MERTK METAP2 MGLL MKNK1 MKNK2 MME MMP12 MMP14 MMP7 MMP8 MPO MYC NMT1 NOS1 NOS2 NOS3 NPY5R NR1H2 NR1H3 NR3C2 OPRD1 OPRM1 P2RX3 PARP2 PDE2A PDE3A PDE4A PDE4D PDE9A PDGFRA PDK1 PDPK1 PFKFB3 PGR PIM3 PLA2G2A PLA2G7 PLAU PLG PLK1 PPARA PPARD PRCP PREP PRKCA PRKCB PRKCD PRKCE PRKCQ PRMT5 PRSS1 PSMB5 PSMB8 PTGER3 PTGS2 PTK2B PTPN11 PTPN2 PYGM QPCT RET RORC RPS6KA3 SCN5A SERPINE1 SIRT1 SIRT2 SLC6A2 SLC6A3 SLC6A4 SRD5A2 SSTR1 SSTR3 SSTR4 SSTR5 STAT3 SUV39H2 TACR1 TAS2R8 TBK1 TDP1 TDP2 TEK TGFBR1 TGM2 THRB TNF TNK2 TNKS TNKS2 TOP1 TOP2A TYMS TYRO3 VCP WEE1 XDH
